Paper: PMC3411107
Source: Rummagene, which extracts columns of genes from supplementary tables. Genes are given as human symbols even where the study used another organism, and not in the table's order.

Column: rsob120103-s3.xlsx-GD_table-SPROT_name
Caption: Tinti TABLE_S2.xlsx
Genes (328): LIMD1 GLI3 MLXIP KRT7 ESRRG ITGAM SPOCK3 KLC2 KANK3 FOXO1 MYO1C CBL FGFR3 PARD3B ING1 KIF1C SPTAN1 DOC2A LMO7 AANAT LCP2 AGTR2 ESRRB HSF2 KRT86 EFS PRLR CCR4 CNOT8 KSR2 TLX3 LRTM1 TRAK1 GRB7 CDK15 KRT8 KRT84 PIK3R2 GPSM1 KRT82 ABL2 LPAR6 GAB4 FGFR2 TIAM2 CDK18 DACT3 ZNRF1 ESR1 FSHR NUMB TSC2 CASS4 IGF1R KCNK9 TGM3 INSRR ILDR1 CHL1 NUMBL LSR CXCR1 REEP1 APC2 TP73 CBX7 MARK1 ABL1 LRRK2 CASP9 NCF2 FPR1 H2AX MAST2 MAST4 DDIT4 CLNK TPD52L1 ELAVL1 SPTA1 GRB14 MAP2 HDAC9 TFE3 NEFL SKP2 GREM1 MYO1B L1CAM TLX1 RXFP1 HDAC7 KANK1 CXCR3 CDK16 MAPT CSF2RB YAP1 MAST1 AGTR1 SNAI2 TGM4 TFEC WEE2 MYLK4 PRPF19 CRYAB WWTR1 PDE3B FOXO4 RIN1 ING5 REEP3 LPIN3 NEDD9 CNOT7 SRPK1 NEFM MEF2C CXCR2 GAB2 SRPK2 TFEB KANK2 REEP2 RMDN3 AJUBA MET KLC1 SSH2 NFASC KIF23 PKP1 GRB10 IRS1 ING4 CCR6 HDAC5 ACKR3 FOXO6 BRAF ZAP70 CASP2 RNF11 NR3C1 TPD52 PLIN1 NEFH NR4A2 RXFP2 SNAI3 CBX8 CCR9 GHR CCR2 SH2D6 ERAP2 MARK4 MARK2 IRS2 KANK4 GLI2 EDC3 HJURP GP1BA LRTM2 NDE1 RGS3 MLF2 SASH1 GAB3 TGM2 NCOR1 REEP4 MYLK2 NR4A3 TGM7 PARD3 RIN3 MEF2A CRYAA TPD52L2 PDE3A FGFR4 ARAF CDK14 KCNK3 ERAP1 TRAK2 HAP1 CIC NOXA1 MAST3 GREM2 MYO1A MYO1H MDM4 CHEK1 PKP3 PACS2 PKP2 CBX2 GLI1 NAT8 BAD TGM1 ZNRF2 NRCAM SNAI1 LPP KIFAP3 MEFV MARK3 SNN PACS1 FPR3 CBY1 NR4A1 LPAR4 ULK1 GLIS3 LPIN1 SSH1 GNB1 RRAD LPIN2 RPTOR TESK1 CBLC APLNR HSF1 CXCR4 CDK17 KIF1A RIMS3 MEF2D CCR3 SASH3 ADAM9 DACT2 LRRK1 MAP4 BLNK PI4KB TPH2 RIN2 CRTC1 NR3C2 KLC4 IRS4 CRTC2 REM2 ADAM8 NRIP1 TLX2 TPD52L3 MITF RINL CPAP TSHR DOC2B ADAM7 GPR15 TIAM1 KSR1 CCR8 CRTC3 NPTXR HDAC4 ARHGEF28 GFAP ADAM2 MDM2 ILDR2 RASAL2 FBXL5 KIF1B SRPK3 GAB1 KLC3 FOXO3 REM1 TGM5 DACT1 BCAR1 ESRRA CCR1 DBNL RAF1 GEM ULK2 CBLB CCDC6 SYNPO PPP1R12A WEE1 CCR7 TPH1 EPB42 HSPB2 TESK2 MLF1 MFF PKP4 ISCU INSR CBX4 KRT83 PPP1R12B F13A1 FGFR1 NEDD4 SSH3 TGM6 FBXO4 NCOR2 GPSM2 NDEL1 RIMS1 RIMS2 TP53 CBX6 MST1R APC ESR2 HSF4 CCR10 HSPB6
